Paper: PMC7285472
Gene lists read by software from the paper's tables and supplementary files (Rummagene). Names were converted to human gene symbols, whatever the organism studied; row order is not kept.

Column: 12964_2020_Article_552.nxml--Gene
Caption: HT29 cells seeded into six-well cell culture plates (3.5 × **1**)  Primer setsATF3COX2BTF3SNAIL1ZFP91LRH1Sp1p21GAPDH
Genes (8): ATF3, BTF3, GAPDH, MT-CO2, NR5A2, SNAI1, TCEAL1, ZFP91
